Paper: PMC12432159
Source: Rummagene, which extracts columns of genes from supplementary tables. Genes are given as human symbols even where the study used another organism, and not in the table's order.

Column: 41598_2025_Article_18052.nxml-Table_1-Gene
Genes (6): BAX, AIFM1, BCL2, TP53, CASP3, MAP1LC3A
